Gene lists read by software from the paper's tables and supplementary files (Rummagene). Names were converted to human gene symbols, whatever the organism studied; row order is not kept.

Genes (106): CXCR6 P2RX7 EGR2 WNK2 PEAK1 TLE1 NCOA2 EPAS1 FFAR2 NOD2 SETD7 RAPGEF2 VSTM2L PRDM1 SEMA4D TRPM6 ZNF81 AXIN2 FOXP3 MLLT3 CD8A ARHGAP5 IL7R SSH2 CTTNBP2NL CSPG4 CD28 IL6ST HIPK3 KCNE3 DUSP7 FBP1 CCR7 VCAN CCR5 LEF1 RARB GDF11 ZKSCAN4 SEMA3C RORA ZBTB38 KLF15 ITK FOSL2 VDR GPR132 PDP2 NPR2 TIAM1 JAG1 CD6 SLC8A1 RORC F2R IL17RB GPM6A IL2RA STEAP2 NLRC4 BMPR2 CAMK4 EOMES NRG1 KLF9 PEX13 ERN1 DGKG BCL11B IL23R PDE2A DLC1 CRTAM CD4 CCR2 PTGER4 ACVR1B SERPINB2 PTGER2 CDH23 MSC GATA3 ACKR3 IGF1R NHSL2 TLR4 CITED2 LRP6 LDLR GATA2 CYSLTR2 CD14 CCR4 OSM DOCK5 ATP4B PAWR IL18R1 ITGA3 PPM1H BACH1 IL33R CD2 KANK2 SMPD3 GPR15
Column: 41598_2022_12178_MOESM6_ESM.xlsx-2021_11_29_GO_BP_Cats_down_24h-Unnamed_10
Caption: were several categories significantly enriched (FWER < 0.05, Fig. 6A, please see Supplementary Table **S4**)  Supplementary Information 6

Genes (33): KCNG1 H2BC12 H4C3 CACNA1S H2BC13 VWF SNAPC4 GDF1 H2AC6 H2AC25 H1-4 H4C14 H2BC4 DNMT3B H3C6 H4C8 H2AC21 TERT MSH5 KCNC3 CATSPER4 H2BC18 H2BC26 CXCL5 TEAD3 F11R CXCL2 H2BC14 PROX2 BSX CCL1 H4C4 CXCL8
Column: 41598_2022_12178_MOESM5_ESM.xlsx-2021_11_29_GO_MF_Cats_up_24h-Unnamed_10
Caption: MSH5, PROX2, SNAPC4, TEAD3 and TERT, fold enrichment = 1, Fig. 5B, Supplementary Table **S3**  Supplementary Information 5

Genes (250): KNL1 SMIM26 VTI1A C8orf89 ZNF579 OR2I1 SLFN11 TCEAL1 CDC42EP4 ARAP1 RIPOR1 NOL4L ZBED8L ZNF8 FBXL14 SEPSECS CYP2W1 TNFRSF17 UBTF CACNG4 FAM170A MAZ LRMDA SPSB2 PRKX PAWR SP110 FBXO46 SERTAD2 ARMH2 INCENP THAP2 ZNF16 NOTCH2 RAB43 PARP3 QTGAL SPACA6 KLF2 C1orf53 FBLL1 TLE1 FAM117B CPA4 INPP5F TRIM4 ZGRF1 USP31 ZNF383 PPP1R9B DEAF1 TECPR1 HAP1 CCL16 TSC22D1 LETM2 GCNT4 DNAH12 SBK1 LAGE3 SHISA8 MID2 FCRL4 GCNT2 ARL15 CTDP1 SHLD3 TRIM26 PCBP1 ZNF281 TAF1L EPPK1 ZNF471 BTBD8 GLI4 RNASE12 PCBD2 PNISR PPP1R12B HELQ DUSP28 ANO9 CRACR2A PARD3B ZNF26 ARMCX5 LGR6 ZNF624 TCFL5 PARP10 ZNF226 ZNF646 SUN1 KCNK13 BBS10 NCOA7 MKRN3 ENOX2 DENND1B PLPPR3 PET100 SKIC2 PLXNA3 LSM14B LCOR KRABD2 TRMT61B IL17RB FMC1-LUC7L2 FBXL17 EFCAB10 GCSAML SPNS3 ZNF250 SDHAF4 GAB2 BRD8 ZFP14 RYBP ATP9A IFFO2 WDR35 DISC1 SLC25A37 INAFM2 CENPB ZBTB45 TARBP1 ZCCHC2 GTPBP6 RUFY1 MFHAS1 CD300E TMSB15A THBD HIBCH DNAH11 ARHGEF18 VPS13B WAS SOX12 CRADD CD300H ZNF853 ZNF529 COBLL1 PTDSS2 RNF150 IFIT1 TMEM203 UMAD1 JRK SAMD13 ZBED4 ACAP2 PTPRJ TRIM39 INAFM1 CPEB2 NCBP2AS2 ZNF696 BANK1 TAF5L ARB2A ADGRE1 GPR25 IQANK1 LRRC74B EMB SMIM10L1 GFOD1 TUBB2A NANOS1 MEX3B PDPK1 RFC1 PXN ZNF454 CD300LB ZNF84 TUBA3D RUSC1 ZKSCAN5 NBDY TLCD4 RPP21 ADAMTSL5 ZNF354B BTBD3 PGBD2 PET117 MRPL36 ZNF23 ALKAL2 PGLYRP4 ITPKB MESP1 ZNF268 WDR5B CAMK4 ATP8B4 HECTD4 GZMB SIRPB2 MAML1 SNX13 TVP23A PRSS33 PRAG1 PVR LRRN2 MEX3D TRABD2B PHLDA3 CELF2 RC3H1 PIERCE2 MGMT ZNF660 MAP4 GPSM3 LZIC FBRS ZBED11 TUSC1 ARL16 AKAP17A CASP1 DNAJC1 FXYD4 TTLL3 ZNF518B SURF1 C6orf52 STX16 PIK3C2A TRIP11 ZSCAN25 RAB44 ZNF71 H6PD GBP2 ABHD14A PARP4 LCLAT1 MAD2L1 SMIM32 DCAF5 ZNF805 ZNF234
Column: 41598_2022_12178_MOESM3_ESM.xlsx-2021_12_21_Additional_file_5-Unnamed_17
Caption: abundance, respectively, for the ‘24 h vs 1 h’ contrast (please see Supplementary Table **S1**)  Supplementary Information 3

Genes (71): LRP6 ZKSCAN4 CCR7 VDR ACVR1B ITK ERN1 GPR15 FOSL2 EOMES ZNF81 RORA CSPG4 PAQR8 GZMB EPAS1 ASS1 CD2 DUSP7 TLR4 KLF9 ZBTB38 EGR2 CD4 NLRC4 CYSLTR2 PRDM1 BACH1 TLE1 LEF1 PPM1H GATA2 WNK2 NCOA2 RARB CXCR6 ZNF618 MSC IL6ST CD6 KLF15 NPR2 SMPD3 CCR5 P2RX7 RORC CD14 RNASE4 F2R GATA3 CCR4 PEAK1 FOXP3 HIPK3 PTGER4 CAMK4 IGF1R PDP2 ACKR3 ZC3H12C PTGER2 GPR132 CCR2 FFAR2 FBP1 CRTAM BMPR2 NRG1 SSH2 SEMA4D BCL11B
Column: 41598_2022_12178_MOESM7_ESM.xlsx-2021_11_29_GO_MF_Cats_down_24h-Unnamed_10
Caption: than five genes are displayed on the graphs, please see Supplementary Table S4 and **S5**  Supplementary Information 7

Genes (39): H2BC26 SPON1 CLCN1 ABCC10 H2BC18 KCNG1 KCNC3 F11R CATSPER4 H2BC4 ACHE SLC9A5 H2BC13 SORBS3 H4C8 CXCL5 CXCL2 SLC23A3 PANX2 CCL1 CXCL8 FXYD4 KCNN4 H2BC14 GJA10 PARVB H1-4 TFF2 H4C4 KCNMB3 VWF CTNNA3 H2BC12 CACNA1S NOX1 H4C3 H4C14 SELP SLC15A1
Column: 41598_2022_12178_MOESM4_ESM.xlsx-2021_11_29_GO_BP_Cats_up_24h-Unnamed_10
Caption: H4C3, H4C4 and H4C8, fold enrichment = 9.78, Fig. 5A, please see Supplementary Table **S2**  Supplementary Information 4

Paper: PMC9113984
